Source: Rummagene, which extracts columns of genes from supplementary tables. Genes are given as human symbols even where the study used another organism, and not in the table's order.

Genes (10): GCA, TSHZ1, ITGA2B, UGT8, GLS, DOCK11, GLYAT, GUCY2C, MPG, QPCT
Column: EVA-17-e70017-s001.xlsx-Shared_mutations-codon_ref_seq

Paper: PMC11470201
